Paper: PMC11992824
Source: Rummagene, which extracts columns of genes from supplementary tables. Genes are given as human symbols even where the study used another organism, and not in the table's order.

Column: 41065_2025_431_MOESM2_ESM.xlsx-Table_S1-Table_S1_The_genes_specifically_upregulated_for_each_subtype
Genes (200): SLC6A8 SLC27A5 CYP4F2 NCK2 LECT2 CCL16 PCK1 PFKFB1 PLG PI3 PYCR1 IGF2BP2 ACSM2A CYBA F9 GPLD1 NR1I3 SOX4 SLC38A1 CYP2C8 SPINK1 SERPINC1 SLC13A5 S100A14 CYP1A2 C12orf75 F12 ACSM5 SDS AFP SPINT1 AGXT PON1 GNMT UPK3A LGALS3BP PITX1 NXPH4 TAT ADH1B CCNB1 VEGFB ETV4 HP MMP11 CFHR2 BIRC5 CYP7A1 CFHR5 TTC36 UGT2B15 SLC28A1 ADH1C MYBL2 MDK AQP9 CYP4A22 UGT1A4 PHLDA2 GAL3ST1 AFM CYP2C9 CLDN4 MMP9 NRSN2 KCTD17 CYP2B6 S100P MARCKSL1 HAO1 CCL20 NT5DC2 NPTX2 HJV CYP8B1 SLC10A1 SPP2 TTR CFHR3 APOC3 C6 MISP ABCB11 CDO1 AKR7A3 TEAD2 FNDC5 UGT2B7 AGR2 PLEKHB1 SLC25A47 HSD17B13 RGS2 SPP1 MASP2 TMEM51 CDC20 SELENOM CTH HSD17B6 PRAME RDH16 GLYATL1 TMSB10 UCHL1 SLC75A1 KNG1 PEG10 PKM C8A ASPDH CXCL1 DDR1 LTB PTTG1 CYP2A7 ETNPPL CPS1 EPS8L3 PLBD1 BHMT EGLN3 BEX2 CFHR4 APOA5 FETUB PCSK1N ALDOB DAO SLC2A2 QSOX1 EPCAM CTHRC1 SEL1L3 DKK1 CA9 SLC22A1 KRT19 TESC MMP7 B3GNT3 MAPK13 ALDH1L1 FMO3 G6PD SULT2A1 SPHK1 DUSP9 SEC14L2 TYRO3 CTNND2 UBE2C OTC WNK2 MOGAT2 HSD11B1 SOX9 DBN1 ABCB4 G6PC1 CYP2A6 KIF2C DPYS PAFAH1B3 GLYAT HAO2 HPD SMOX PLPP2 BICC1 FKBP10 S100A9 CAPG SAA1 UPB1 TRNP1 ADH4 SRD5A2 SLC1A5 HPR HRG FBLN1 APOF TNFRSF21 CD24 CENPM THRSP S100A11 ACSM2B CYP4A11 ANXA13 RAP1GAP RTP3 S100A6 NTS UGT2B10 NR1I2 CDCA7 CYP3A4 AURKB
